Source: Rummagene, which extracts columns of genes from supplementary tables. Genes are given as human symbols even where the study used another organism, and not in the table's order.

Genes (7): EXD1, LRP5, PRSS23, AHRR, GNG12, ZNF474, F2RL3
Column: v1.xml-TABLE_2-Gene_name

Paper: PMC13251691
